Source: Rummagene, which extracts columns of genes from supplementary tables. Genes are given as human symbols even where the study used another organism, and not in the table's order.

Genes (93): GPR34, CD163, C19orf38, PLXND1, TKT, MAFB, MSR1, CLEC12A, MARCKS, CRIP1, CD59, LYST, CD52, LIMD2, STXBP2, CORO1A, FCN1, MAF, CTSB, GPNMB, SLCO2B1, DAB2, RNASE1, KLF4, LSP1, VSIR, CAMK1, ADAP2, LGMN, ISG20, ZFP36L1, C1QB, FGR, TTYH3, MS4A7, ABCA1, LGALS2, F13A1, LHFPL2, SELENOP, LILRA5, SLC40A1, IER5, C1QC, STK17B, PLAC8, ADAM9, CD48, PLAU, C1QA, SPP1, LTB, CTSD, NRP1, LIPA, MFSD1, LTA4H, PRAM1, BMP2K, RGS2, FOLR2, IRAK3, ADGRE5, WARS1, TSC22D3, RIPOR2, TREM2, CD55, ICAM3, CD14, P2RY13, RAP2B, H2AC18, SPN, NPL, MERTK, CTSL, KLF2, STAB1, HIF1A, SPRED1, CD300E, DOCK4, RPS4Y1, MS4A4A, LILRA2, FCGR2A, CYTIP, FAM110A, PLTP, JAML, TES, A2M
Column: DataSheet1.docx-6-DEG

Genes (97): MAF, GALC, PRPF8, FPR3, ICAM3, IL1RN, BTN3A1, TSPAN4, VAT1, DAB2, TACC3, ADAM28, IDH1, SLCO2B1, PRAM1, SH2D3C, ATP1B1, ZBTB16, AQP9, LGALS2, CLEC4D, NRP2, SLC27A1, RIPOR2, RAB24, LIPN, RHOBTB2, GLMP, GYPC, ZC3H12A, PLTP, MCEMP1, CEPT1, PID1, PLBD2, VSTM1, HMBS, CRIP1, ARB2A, SIRT5, RPH3A, NAA20, ACP2, CFP, CCDC47, POM121, ETV5, GATD3, CD300E, TCF4, C1QC, AMBRA1, FUCA1, A2M, ANPEP, LGMN, ADAM19, H2BC21, GPR34, CDA, SIGLEC1, S100A12, STAB1, CD3E, SLC47A1, FGR, TSPAN32, SDC3, APOBEC3A, SLC25A45, FLNA, MGST1, VCAN, ATP1A2, GLT1D1, S100A8, APOE, CBFA2T3, CD3D, AP2B1, METTL16, APOBEC3B, PMP22, NRP1, IGF1, CD52, SLC17A5, ZBTB18, SLC1A3, EDARADD, LGALS3BP, FPR2, CD59, C1QB, MTLN, CD72, BCL11A
Column: DataSheet1.docx-7-DEG

Paper: PMC11933088
